Paper: PMC9479210
Source: Rummagene, which extracts columns of genes from supplementary tables. Genes are given as human symbols even where the study used another organism, and not in the table's order.

Column: Table_3.docx-0-Genes
Caption: Click here for additional data file
Genes (45): ACSS2 BCAT1 BCAT2 CCNB1 CCNB2 CDK1 CLCNKA CLCNKB COX16 CPT2 CYC1 GFPT2 GLS GLS2 GLUL GOT1 HAS1 IDO1 KCNJ1 KCNJ10 KCNJ13 LDHA NDUFA8 NDUFA9 NDUFS3 NDUFS4 NDUFV1 NDUFV2 PCK2 PFKFB3 PFKL PFKP PKM PLK1 SLC12A1 SLC16A1 SLC16A3 SLC25A1 SLC25A11 SLC25A13 SLC25A22 SLC2A3 SLC3A2 SLC7A7 TKT

Column: Table_3.docx-1-Genes
Caption: Click here for additional data file
Genes (48): ALDOB ATP6V1A BCKDHA BCKDK BRCA2 CCNA2 CCNE1 CCNE2 CDK2 CDK4 COX15 EP300 FBP1 FBP2 G6PD GK GLUD2 GPD1 GYS1 GYS2 HK1 HK2 IDH2 IDO2 ME1 MPC1 PC PFKFB4 PFKM PGM1 PGM2 SDHA SLC13A2 SLC13A5 SLC1A5 SLC25A18 SLC27A6 SLC2A1 SLC38A1 SLC38A2 SLC38A3 SLC38A5 SLC5A1 SLC5A10 SLC5A12 SLC5A8 SLC7A5 UQCRFS1
